Paper: PMC6528706
Source: Rummagene, which extracts columns of genes from supplementary tables. Genes are given as human symbols even where the study used another organism, and not in the table's order.

Column: Table_1.xls-Sheet1-Table_S1_Spearman_correlation_coefficients_between_miR-141-3p_and_experimentally_validated_targets
Caption: 933 predicted target genes by miRanda using the RNA-seq data of the 40 samples (**Supplementary Table 1**)  Click here for additional data file
Genes (925): UNC5C, URGCP, MTSS1, WDR81, METTL24, SOBP, CTBP2, GPR137B, HECTD1, GEMIN5, ELAVL4, SREK1IP1, DHX40, ZDHHC15, PFKM, MYO9A, PRKACB, TMEM237, HMGB1, DNAJC24, TET1, ATP8A1, STXBP1, MGAT5, NDFIP2, ATP8A2, ATP6V1C2, PAQR3, GNAI1, NPC1, CHRDL1, ADD3, TRMU, TANC2, GRIN2D, ACVR2A, KMT2C, ATRN, KATNAL1, YWHAG, EVI5L, CNOT2, CCDC6, TTYH2, PTCHD3, TCF12, PCM1, ESRRG, MOCS2, TMEM192, C18orf21, ZBTB46, RWDD4, CCNE2, GDF6, ATF6, CFL2, STAT4, EMSY, HMGCS1, KCTD12, PPP1R3G, LENG8, BEND4, KIF3A, TIAL1, CCNT2, S100PBP, GMEB1, PAPOLG, TGFB2, UGT1A3, DUSP3, GRIA3, CANX, BRD4, PHYHIPL, BHLHE40, TNRC6C, SRCAP, GNG7, SLC38A9, SORBS2, GRHL2, STK35, ARL4A, IGSF9B, PHF21A, WDR31, PTCH1, RAPGEF2, TSC1, HNRNPAB, WNT5A, PALM2AKAP2, KLHDC10, WDFY3, ZNF592, MED20, C1GALT1, FLI1, THOC2, ATXN7L1, RFX7, TNIK, SOX11, PEX5, TRHDE, NUDCD1, ESCO1, TLN2, NXPH2, ZFR, OSBPL6, ONECUT1, DUSP1, PAQR5, MPHOSPH9, OLIG3, TREH, KPNA3, OSBPL11, NECAB1, STAT5B, SHROOM4, ZMPSTE24, FRMD6, DMWD, ZNF281, SIRAL1, SIRT1, ZNF385D, PLXDC1, PGRMC2, PPP2R5E, MVB12B, SOX17, CDH8, CLOCK, SLC35C1, MAP7D1, PPP1R15B, NUCKS1, ATF5, EPN1, CRLF3, HCN1, CIAO1, SRC, C21orf91, GPHN, RNF185, RNFT1, CBX1, RANBP9, RBM7, MN1, CHKA, SLC23A2, SYT4, PDXP, SNAP25, SAR1A, PHLPP1, TCF21, TRAM2, PPM1A, CEP43, CADM1, NRIP3, ZNHIT3, IGF2BP2, NCKAP5, ZNF644, RSPO3, PLAG1, GPR6, NRP2, RHOBTB1, ZNF436, MIER3, NUFIP2, EGLN1, CDC42EP3, SCN9A, PGRMC1, SREK1, HSPA13, CDON, MAPK1, MAGI2, RORA, FBXL2, FNDC3B, EPHA2, POU4F1, ENAH, TIAM1, APOH, RAD54L2, MIER1, KRT222, LYSMD3, CFAP20DC, CDC25A, CYFIP2, ARID5B, GPRC5C, RPH3AL, DUSP7, SAMD8, CSNK1E, SIDT2, KIAA0408, HOXA11, AGFG1, ATXN7, ATP6V1A, E2F3, GSKIP, IFFO2, ST3GAL5, BAP1, YAP1, NF1, SIM2, ATP6V1B2, DCTN6, TAPT1, VAMP4, MAP4K4, GRB2, ELL2, LRATD2, NRP1, TMEM216, OSBPL1A, FBRS, PRELID3B, FHIP2A, MBNL3, PANK3, CALU, SAXO6, TADA1, RAB38, MSANTD4, RAP2C, KPNA4, ACO1, IGF2BP1, MBOAT2, MATR3, TMEM170B, UBA6, XKR7, ZNF660, PHLPP2, SPOPL, FOXJ3, DOLPP1, ETNK1, LHX1, MTPN, CRACD, BCAP29, POLR3A, ELK3, QKI, CXCL12, SERPINC1, UGT1A10, LPP, DCUN1D3, OXSR1, PLXNC1, HNRNPR, YAF2, CD47, UBE2G1, NCOA2, CHP1, IGDCC4, POU3F2, KDM3A, BRMS1L, PAN2, EGR2, SLC16A7, KMT2A, CLCN5, CSNK1A1, LPIN2, MNX1, NUP98, ASXL3, YY1, THSD7A, LPAR3, TTC28, DSTYK, REEP3, KCNJ2, SOCS5, EVX2, ATAT1, CTNND2, IDS, KIF1C, RBM24, XIAP, EPCIP, CDK13, DNAAF9, TAF12, SLC71A1, COG8, NAA60, PXK, RGS17, DSEL, GMPS, NPTX1, TCF23, PLEKHB1, KLF6, DAPK1, MDGA1, ELF2, CACNA1I, C1orf21, MEGF9, SPAG9, NR3C1, TNPO1, PGM2L1, PAX3, BAZ2B, KIAA1328, TP53INP1, SLC39A9, FOXC1, SERINC1, KEAP1, UGT1A4, GOLM1, WDR43, NR6A1, ZBTB34, NXPH1, NRXN1, TCF4, C12orf76, LMBR1, BACH2, KDM2B, MBD5, ZCCHC24, TENT2, MMP16, SFPQ, ZFAND5, MBTD1, SMARCE1, SFXN1, PCDH8, TENT5C, MBTPS2, FOXA2, ZNF516, MTCL1, PLXNA4, ELMOD2, MOB3B, CFAP97, HNMT, DOCK4, SYNPO2, PPP3R1, THRB, PAPLN, KHDRBS3, DMXL1, MTMR12, BRI3BP, TFAP2A, SKIC3, FAXC, SIAH1, CNP, PRKCE, MACF1, RC3H2, RASA2, ARK2N, CFAP44, PPM1E, PPP2R2B, SON, OGFRL1, MARK1, YTHDF2, ITSN1, DIP2B, TFAP2C, SLC38A2, YLPM1, RUNX1, CHD2, HECW1, USP53, CPEB4, NFIA, FAM91A1, SLC35D1, PBX1, CDC14A, ABL2, ANKFY1, OGT, GPR63, KIF17, SEMA6A, BCL2L13, SLC14A1, SUPT6H, ADGRL2, ATXN1, ZNF629, RAD23B, EIF5, VRK1, SIX1, SCN7A, NIPBL, METTL9, ZNF638, IGF2, CUL3, MAGED4B, SFT2D2, P2RY1, PLEKHA7, HOXB5, ZNF609, STIMATE, ATG7, PLEKHA8, DPYSL3, PAQR9, ARHGEF18, TENM3, SNX5, GPM6B, RAG1, B3GALT1, SMG7, VPS13B, TRIM23, VPS26B, BBX, HTR2A, LYPLA1, GPR137C, SETD9, RNF115, SLC6A9, PLAGL2, BEND3, HCAR3, RYBP, H2AZ1, MAPK6, NABP1, DEK, PDS5B, UBE2Z, GPR12, SDC2, ZNF704, MAP2K7, GPD1, MTCL3, UBE2V2, ARHGAP24, NFASC, CALCR, PIAS2, H1-0, TNFAIP3, SYT6, NPAS3, HARBI1, CASTOR2, SNX18, LGALSL, ANKLE2, RBM20, DLG3, EXOC5, PLCXD3, IRF2BPL, GAD2, GPR75, LSAMP, TMEM129, RTN4RL1, CSNK1G3, ST3GAL3, RAB30, IGSF6, RCOR3, OLFM1, WWTR1, CREBRF, HGF, SNRK, APBB2, STXBP5, DAB1, GLRX, DZIP1, PLXNA3, SNAP91, LMLN, CSF3, ATAD2B, GNL1, MYT1L, HDIP1, GCNT4, CXADR, PSEN1, MAPRE2, TMEM70, KLHDC2, CUL4B, ERC2, UGT1A8, TSPAN4, SPPL2A, ANKRD44, UGT1A6, RGS7BP, TRIM13, GATA3, EXOC7, TTBK2, PEAK1, UGT1A1, HCAR2, VSIG8, STX7, CDK17, ABCE1, FOXP1, ZKSCAN1, RNF44, SIPA1L2, ZDHHC7, TNRC6B, RIMS1, UGT1A7, RANBP6, EPHA7, RBMS1, GTPBP8, STX2, SLC29A2, GCNT2, MSH6, CXXC4, ZNF641, SUGT1, ZBTB20, UACA, SESN2, NCAM1, ELAVL2, PPT2, SNX27, KAT6B, LPGAT1, KIAA1549L, WTAP, DYNLL2, IPO5, CDC25B, ZNF618, SCHIP1, MACO1, MEMO1, HYCC2, SOX5, CEP170, BRD3, NR2C2, VCAN, FUS, TMEM135, RRP15, LRRC1, TMEM130, RASSF8, AMOTL1, FNIP2, LYPD6, ELMOD1, GREB1L, UGT1A9, FOXA1, SHISA5, TRDMT1, SPRYD3, YPEL5, IGF1R, PHB2, NRCAM, CHD9, CERS6, SCAF8, RNF145, CYP26B1, PRELID2, ZBTB18, HS2ST1, AMPD2, SP4, TM9SF4, SRM, KHDRBS2, IFNAR1, DYRK2, MMP24, SPOCK2, FBXL20, TTLL7, ZEB1, ANKRD50, CDK8, RAB5A, GATA6, GJC1, FGF13, CBL, HNRNPF, ACOT7, DNAJC13, CGGBP1, CEP15, SLC18A2, PRKD1, QSER1, NUMBL, PRKAR1A, EPGN, LMO3, ZNRF2, DONSON, MTF2, FBRSL1, CAMSAP1, PIGW, UBE3A, BACE1, STRN, CPD, GPC6, SLAIN2, FSD1L, STAG1, SLC1A1, FOXN3, ABHD18, CELF1, SRSF10, CLASP2, BNC2, PTEN, FRMD4A, TLCD4, HAUS3, DRD2, UBASH3B, LAMTOR3, ATP2A2, MAP2K4, IDE, SPDL1, AKAP11, GNPTG, ERG, MYO5A, JAG1, DCX, ANO6, MYH10, PTP4A1, PSMF1, VWC2L, SLC17A6, TNPO3, TNS1, NSD3, RALGPS1, WIPF1, DR1, INO80, PDZD2, CELF6, PROSER2, TRAPPC8, PPP2CA, MYBL1, RHPN2, CLIP2, SLC20A1, EDEM1, DNAH17, CCDC85C, BRWD1, SYNCRIP, NME1, KLF12, TXLNG, ARFGEF2, ZNF804B, SERF2, CDH10, HIC2, KCNC2, IRS2, SF3B1, MICAL2, HIPK2, MYRIP, ASXL1, CBX5, PCNX4, HOXC13, SLC30A1, LETM2, MED13L, MNAT1, SUV39H2, CNTN1, CDC42BPB, GNA13, GIGYF1, CDS2, RALGPS2, EIF4EBP2, PLCB4, STX16, STAT5A, ZBTB16, RAB10, ANK2, PRICKLE1, NEXMIF, MAP3K2, DIS3, FBXL19, PDHB, C1orf35, PPP2R2A, SOCS7, AKIRIN1, FOXJ1, MPRIP, TNR, GLS, ATF7IP, CDK6, PRDM10, LHX6, CRIP2, TOM1L2, SPATS2, MTA3, CCDC80, FNBP1L, PITX2, MFN1, DLC1, C6orf120, CDC42, TTPAL, PDF, PPM1L, MBNL1, MIB1, MPPED2, AGPS, KLF3, B3GNT2, HIPK3, CSNK2A1, MSL1, GPAT4, PTPRG, TMED9, TTR, TNS3, IKZF2, GLCCI1, MEIS2, B3GNT5, USP9X, TCERG1, SCEL, FBXW2, CDV3, DCP2, NAP1L1, FKBP5, NEK6, ZNF207, SIK1, GPR174, GSG1, TSHZ3, ARL5A, HLF, BMAL1, CCND2, MAGED4, SEC11A, NCOA3, G3BP2, TET3, SLC25A3, RBM47, SEC24A, HMG20A, LRRC8A, FAM8A1, BAHD1, PEG3, CACNA2D1, POU3F3, DDX5, TNKS, MINDY3, PPP4R2, ANP32E, PITPNB, ZCCHC3, NTRK2, ZEB2, ENPP5, OTUD3, PSMD11, NIPAL3, PRTG, VPS35L, WAPL, CRMP1, HIPK1, RTL9, FOXP2, NDNF, FAM168B, LUC7L3, RARB, ARHGAP23, YTHDC1, ADRB1, PAPPA, RNF11, KCTD20, GPC2, PLEK, NAP1L4, TNKS2, IRAK1BP1, NAA50, PDCD4, CAMSAP2, FZD4, GRIN3A, PCGF3, LONRF2, FAM184B, JMJD1C, CORO1C, APPBP2, FAM168A, ITPRIPL2, PLCL1, SMC5, TMEM263, NCAN, SOX6, PCDH9, CACNA1E, SPRY4, TRMT112, PTPRD, IQCJ-SCHIP1, AGFG2, RNF38, LRP1B, TAB2, ATP1B1, TFRC, RHEB, GAB1, FAM220A, RFX1, SLC5A3, CADM2, AFF1, APOLD1, SLC6A5, HDAC4, WDR26, ALG2, SCD5, LDLRAD4, ULK2, MCOLN3, NFYB, NSD2, RBM33
